Paper: PMC12775003 (part 2 of 3)
Gene lists read by software from the paper's tables and supplementary files (Rummagene). Names were converted to human gene symbols, whatever the organism studied; row order is not kept.

Column: 13402_2025_1157_MOESM4_ESM.xlsx-Table_S3_Gene_Signatures-Unnamed_58
Genes (41): BRI3BP C2orf68 CACNA1I CASC3 CD38 CDKN1A COL5A1 CTH CUX2 CYP7A1 DLGAP5 DNPH1 E2F6 ECM2 ETS2 FAH FANCI FEN1 FZD10 GMFB GOLGA6B GPT HEXA HLA-DPB1 HMGN1 IMPA1 IPO5 LEF1 MAPK13 MASP2 MATCAP1 NAB1 PALM3 PKP3 POR PRKG2 PTMS RHOA SLC10A1 SLC1A1 ZIC2

Column: 13402_2025_1157_MOESM4_ESM.xlsx-Table_S3_Gene_Signatures-Unnamed_59
Genes (39): ADRA1A C4BPB CDSN COL5A2 CPD CUX2 CYP2D6 DHRS1 DNMT1 DRC3 EARS2 EPHB2 EVI2A FBXO5 FIRRM GABRB3 GNB1 GRHPR HGD HNRNPA1 HPX IL7R INSM1 IRAK4 LRP5 MAPK12 NBEAL1 NQO2 OR2AE1 PAEP PCSK6 POSTN POT1 PSMB9 RETSAT RGN ROCK1 SAA1 TMED9

Column: 13402_2025_1157_MOESM4_ESM.xlsx-Table_S3_Gene_Signatures-Unnamed_60
Genes (40): ATF2 BCL2A1 C5 CEMIP COL6A2 CXCL14 CYP1A2 CYP2J2 DNASE1L3 DRAM1 DUSP3 ECHDC2 ESRRG F3 FDCSP FKBP11 FLAD1 GAL3ST1 GLYATL1 GNL3 GSDMD HNRNPC HPD ITPRID2 KDELR3 LRP6 MMP7 NCS1 NR1I2 PIK3R1 POU4F1 PRKAG2 RBM34 ROCK2 SAA4 SERPINA6 SLA2 SOD1 TACSTD2 WNT1

Column: 13402_2025_1157_MOESM4_ESM.xlsx-Table_S3_Gene_Signatures-Unnamed_61
Genes (39): ADH4 AKR1D1 ALKAL2 ATP2B1 C5AR2 CERS3 CLCN5 CR1 CYP27A1 CYP3A4 DPYS DSG2 DYRK3 EEF1D EOMES EXPH5 FBP1 FEN1 FUCA2 GINS1 GOLT1B GSE1 HMGA2 HPR IER3 KCNJ3 KNTC1 MAP3K7 NET1 NR1I3 PITPNB PODN PRSS8 RNASE1 RPS6KB1 SEL1L TM6SF2 TRAF3 WNT2

Column: 13402_2025_1157_MOESM4_ESM.xlsx-Table_S3_Gene_Signatures-Unnamed_62
Genes (38): C6 CFAP251 CFTR COL8A1 CREB3L1 CRYAA CXCL14 CYP2B6 CYP4F11 ECD ECHDC2 EFHC1 EIF3D FAM169A FGFR2 FHOD3 FLNB FUNDC1 GLMN GPN1 GSS HS1BP3 HSD17B10 IGF1R LAMB1 LIPC LIPH MAPK10 NFE2L2 PIK3C2G PLG PTK6 RPS6KB2 SELENBP1 SERPINB2 SLC39A1 TMT1A WNT2B

Column: 13402_2025_1157_MOESM4_ESM.xlsx-Table_S3_Gene_Signatures-Unnamed_63
Genes (37): AGXT ALKAL2 C8A CAMTA1 CFHR5 CISH CRYBG1 CYP2C8 DCXR ECM1 EFCAB11 EIF3E EIF3L FAM3B FLVCR1 FOXA3 G3BP2 GNPTAB GSTA1 GTF3C3 HSD11B1 HTR3A INAVA MAPK8 MPC2 NCF1 NGF PIK3C3 PROZ PYGL ROS1 RPL24 SERPINA3 SERPINB8 SKP1 TMT1B WNT3

Column: 13402_2025_1157_MOESM4_ESM.xlsx-Table_S3_Gene_Signatures-Unnamed_64
Genes (37): CA5A CCL4 CLCA2 CTBS CYP2C9 DENND5B DRC8 EHHADH EIF3H EMID1 FAM8A1 FMNL2 FTCD FURIN GFM2 GOLGA3 GSTO1 H2BC21 HNRNPA2B1 IARS2 ITGB1BP1 KCNJ16 LRRC15 LTBP2 MAPK9 MSH6 NKAPD1 PPARGC1A RAPGEF2 RAPGEF4 RGSL1 SDS SERPIND1 SH3GL2 TMEM132E UQCR11 WNT3A

Column: 13402_2025_1157_MOESM4_ESM.xlsx-Table_S3_Gene_Signatures-Unnamed_65
Genes (39): ANGPTL7 APOE CAMK1D CDH11 CLIP1 CTSE CYP2B6 CYP2J2 CYSTM1 DEK DEPDC7 EHMT2 ELF3 EML4 EPHX2 FANCA FAS FOXM1 GALNT7 GJA1 GPD2 H2BC15 HGS ITPR3 KATNB1 MAFK MMP7 MZB1 NRP1 PRKCD RHOU RNF125 SERPING1 SLC12A2 SMAD1 SPATA12 STMN2 WNT4 XYLB

Column: 13402_2025_1157_MOESM4_ESM.xlsx-Table_S3_Gene_Signatures-Unnamed_66
Genes (37): ACSM2A C11orf96 CAPN3 CNGB1 CYP1B1 CYP3A43 DDX1 DHRS3 EIF2D ENO1 EPB41 EPHX1 ERO1B FGF13 FUNDC1 GATA6 GLUD2 GPR157 HABP2 HJURP JPT1 KIZ MAN2A1 MSX2 MYC NAAA PALMD RARG RORA SACS SHC4 SIAH2 SLC1A5 SLC26A9 SLC7A1 SMAD2 WNT5A

Column: 13402_2025_1157_MOESM4_ESM.xlsx-Table_S3_Gene_Signatures-Unnamed_67
Genes (37): ADAR BCAM BHMT CCBE1 COCH CYP4A11 CYP4F12 DIO1 EIF4ENIF1 ENPP2 ERO1B ESR1 FIRRM G6PD GALNT9 GCH1 GMNN GPSM2 HAMP HMMR ID4 KHDRBS1 KLF5 KLHL21 MARCHF2 NARS2 NFAT5 OR8D2 PCLO PDCD10 RBP5 SERPINB9 SLC16A2 SLC22A7 SLIT3 SMAD3 WNT5B

Column: 13402_2025_1157_MOESM4_ESM.xlsx-Table_S3_Gene_Signatures-Unnamed_68
Genes (38): ACKR5 BTD CCDC142 COL5A3 CR2 CSNK2A1 CYP4A22 CYP4F3 DPYS ELAC1 EPCAM ETFDH ETV5 FITM2 GALNT7 GDA GNAI1 H2BC8 HCN2 HNRNPR KIF5B LAMA3 LDHB MFRP MYO3A NCOA3 NENF NFATC1 PDGFA RAB7A SAA4 SIK3 SLC22A1 SLC25A25 SMAD4 SP100 UGT2B10 WNT6

Column: 13402_2025_1157_MOESM4_ESM.xlsx-Table_S3_Gene_Signatures-Unnamed_69
Genes (38): CCDC30 CES5A COL15A1 CORO1C CXCL6 CYP4F11 CYS1 DDIT4 DSG1 ELK4 EPRS1 ETNPPL FAM117A FRMD3 GABBR1 GEM GLIS2 GOT2 GPR160 GPRC5A H4C3 HCRT IPO5 KLF5 LCN2 LRP3 MFSD8 NFATC2 NIBAN1 PDLIM7 RPL31 SERPINC1 SLC20A1 SLC25A47 SLC31A1 SMAD5 TCF4 WNT7A

Column: 13402_2025_1157_MOESM4_ESM.xlsx-Table_S3_Gene_Signatures-Unnamed_70
Genes (38): ALDH1A3 CCNL2 CPEB4 CXCL6 CYP4F2 DAO DDR2 ECHDC2 ENAH EPS8L3 F9 FNDC1 GFRA1 GLDC GPD1L GSTA2 GTF2I HIPK2 HJURP IPO7 KNTC1 LECT2 MRM3 NFATC3 PCK1 PICALM RBM39 SIRAL2 SLC10A1 SLC22A3 SLC28A1 SLC41A2 SMAD6 SRGN TCF4 TEAD4 TFR2 WNT7B

Column: 13402_2025_1157_MOESM4_ESM.xlsx-Table_S3_Gene_Signatures-Unnamed_71
Genes (36): BCLAF1 CCT8 CD47 CHKB CPM CYP4F3 DEPP1 ECHS1 EPRS1 ETV5 FAH FAM13B GLI2 GLIS3 GLUL H2AZ1 HK2 HMGA2 ITGB1BP1 KRT10 LAMC2 LEF1 MMUT MXRA5 NFATC4 PCYT2 PIGH RDH16 SLC25A18 SLC27A2 SMAD7 SRD5A1 TESK2 TGFB1I1 THBS2 WNT8A

Column: 13402_2025_1157_MOESM4_ESM.xlsx-Table_S3_Gene_Signatures-Unnamed_72
Genes (38): ALDH2 BMPER CCN2 CEP89 CRYBG2 CYP8B1 DGKA EGLN2 EVC EXT1 FAM149A FAM171A1 GIT2 GLS2 GLYAT H2BC9 H4C3 HMGCS1 HMGXB4 IDO2 JPT1 KRT19 LGALS8 LTB MEST NAGA NKD1 PFKFB1 PIP4K2B SLC25A47 SMAD9 SNAI2 SYTL4 TFR2 TNFAIP6 TNK2 TSC22D1 WNT8B

Column: 13402_2025_1157_MOESM4_ESM.xlsx-Table_S3_Gene_Signatures-Unnamed_73
Genes (36): BARX2 CFH CLIC6 CSNK1A1 DAO DKK1 EHHADH ELANE FAM53C FARP1 FBL FBP1 GLT1D1 GNAI1 HAT1 HDAC2 HPGD HSD3B1 HYCC1 KDM3A LAMB1 LGR5 NAT10 NKD2 PEG3 PIGK PLAT SLC39A14 SMURF1 SOD1 SRP72 TIA1 TKFC TMEM140 TRIO WNT9A

Column: 13402_2025_1157_MOESM4_ESM.xlsx-Table_S3_Gene_Signatures-Unnamed_74
Genes (37): AMBP CFHR3 CSNK1E CXCL1 CYP2J2 DCXR DDX39A DKK3 EFNA5 ENPP5 FARP1 FBL FETUB G6PD GBP7 GOT1 GPAM GTF3C2 HAUS1 HELLS ID3 IFFO2 ITGB2 KIF1B LRRCC1 MAT1A NBL1 NLK PKLR PLEKHA3 SLX4IP SMURF2 SULT1C2 TLE2 TNIP1 TSC22D2 WNT9B

Column: 13402_2025_1157_MOESM4_ESM.xlsx-Table_S3_Gene_Signatures-Unnamed_75
Genes (36): CHDH COLEC10 CYP4F2 DEPDC7 DVL1 ECHS1 EPHX1 FASTKD5 FLVCR1 GNAZ GPHN GPNMB GZMH HIKESHI HJURP IDH1 IFT57 IGLL1 ITGA2 KIF2A LSM8 MCUR1 NCAPG NXNL2 PLAAT3 PLCB1 PMEPA1 SCNN1D SMIM14 SP1 SULT2A1 TBCE TM6SF2 UGT2B10 WIPF1 WNT10B

Column: 13402_2025_1157_MOESM4_ESM.xlsx-Table_S3_Gene_Signatures-Unnamed_76
Genes (37): CCR7 CHORDC1 CWH43 DHRS1 ECE1 EPHA3 F10 FBXO17 FGG FRMD4A FTCD GNPDA1 GPR183 GRHPR HEPACAM HK2 HNRNPA0 IGFBP3 INTS4 KIF2C KLF3 KRT14 LPCAT3 LXN METTL25B NECTIN4 PCLAF PLCB2 PLCB3 PRAME PRUNE1 SMURF1 TFDP1 THBS1 TMEM139 UGT2B15 WNT10A

Column: 13402_2025_1157_MOESM4_ESM.xlsx-Table_S3_Gene_Signatures-Unnamed_77
Genes (37): ADH1B CHRD CRYM CTBP1 DAPK3 DHTKD1 ECM1 F12 FBN1 FBXO28 FRZB FXYD1 GPD1L GPR88 GRK3 H1-0 HBA1 HMGB2 HSP90AB1 IGFBP4 JPH3 KLC1 LCP2 LYAR MAGEL2 MID1 MMP10 NPDC1 PLCB3 PLCG2 RASSF8 SORBS2 TGFB1 TRIM35 UGT2B15 UGT2B17 WNT11

Column: 13402_2025_1157_MOESM4_ESM.xlsx-Table_S3_Gene_Signatures-Unnamed_78
Genes (36): ADAM8 ALDH7A1 C9 CLMN CWH43 DCBLD1 ECHDC2 EFEMP1 F13B FBXO9 FN1 FUBP1 G6PC1 GPX7 GSTM2 HABP2 HSPA13 IGF2BP3 IRF2BPL KIAA1958 KPNB1 MAPRE1 MRPL24 NR1D1 PLCB4 PLG RBM47 RGS1 SEPHS1 SEPTIN9 SORL1 TGFB2 TSPAN33 UGT2B7 WNT16 ZPLD1

Column: 13402_2025_1157_MOESM4_ESM.xlsx-Table_S3_Gene_Signatures-Unnamed_79
Genes (35): ADH6 CD2 CD46 CLNK DCUN1D3 DSG1 ECHDC3 EFEMP2 FAM169A FBXW11 FZD1 FZD7 GADD45A H2AC8 H4C3 HAL HIF1A HSPA8 HTR2A JAG1 JPT1 KIF15 KRT13 LANCL1 MARCKS MRPS18B MTSS2 NSF PDPN PMM1 PORCN RPS6KC1 SRSF4 TGFB3 TUBE1

Column: 13402_2025_1157_MOESM4_ESM.xlsx-Table_S3_Gene_Signatures-Unnamed_80
Genes (34): APOA2 CMC2 DDA1 ECM2 EFHD2 FBXO31 FGF1 FZD7 GATAD2B GBA3 HABP4 HCN4 HDAC2 HOMER1 ILF2 KIF11 KIF18A LDLR LPCAT1 MCM2 MRPS27 NUP153 OCEL1 POLRMT PPARD SDC1 SEMA3C SERPINE1 SMOC2 TERB2 TGFBR1 THBS1 TRAF5 WNK3

Column: 13402_2025_1157_MOESM4_ESM.xlsx-Table_S3_Gene_Signatures-Unnamed_81
Genes (32): AMPD3 ASCL1 CDC42EP1 COL6A1 CYP4A22 DESI1 EFNB1 EHHADH FGFR4 FZD2 GCDH GCFC2 HEATR1 HEPACAM HPGD IMPA2 ITGB6 KIF14 KIF20A LGALS3 LRP12 LTBP2 MCM6 MRPS33 OLFML2B POFUT1 PON3 PPP2CA SGK1 TGFBR2 TMEM178A ZSCAN21

Column: 13402_2025_1157_MOESM4_ESM.xlsx-Table_S3_Gene_Signatures-Unnamed_82
Genes (34): ACTA2 APOA4 CD81 CNKSR3 DHRS7 ELK3 EPHX1 FH FMO3 FZD3 GCH1 GCNT2 GZMA HELLS HHAT HSD17B2 KIF18B KIF20B LAMTOR5 LPIN2 LRRC59 MCM7 MTHFD1 ORC1 PPIG PPP1R1A PPP2CB RNF182 RPL27 SERPINC1 SKIL TEX15 THBS1 TNFSF14

Column: 13402_2025_1157_MOESM4_ESM.xlsx-Table_S3_Gene_Signatures-Unnamed_83
Genes (33): CDK6 COBLL1 COL1A2 CYP11A1 DDT DLGAP4 EMILIN1 ETFDH FRMD4A FZD4 G6PC1 GFPT1 GHR HGF HIBADH KIF20A KIF23 LGALS1 LRP1 LSM2 MAD2L1 MEOX1 METTL5 MTIF2 PAFAH2 PAH PALB2 PPP2R1A PROS1 SLC20A1 THBS2 TNRC6A TRPV6

Column: 13402_2025_1157_MOESM4_ESM.xlsx-Table_S3_Gene_Signatures-Unnamed_84
Genes (33): COL18A1 CRACD DNAJB5 EMP1 ETNK2 FIBCD1 FXR2 FZD5 GINS1 GJB1 GLS2 HIC2 HLF KIF23 KIF2C KRT10 LYSET MAPRE1 MAPRE3 MGP MTMR11 NEU4 OPRPN PGLS PPP2R1B PSMB3 RPS25 SLC10A1 SLC29A1 SLC75A1 THBS3 TPCN2 TSPAN3

Column: 13402_2025_1157_MOESM4_ESM.xlsx-Table_S3_Gene_Signatures-Unnamed_85
Genes (33): ACOX1 B3GALT5 COL27A1 DOCK6 EMP3 ETNPPL FRMD7 FXYD2 FZD8 GLCCI1 GLYAT HIF1A HOGA1 IL7R KIF2C KIF4A LYZ MARCKS METTL26 MMD MTR NR2C1 NR5A2 PFN1 PHACTR2 PPP2R5A PTPN18 RAB25 SLC35D2 TAGLN THBS4 TNFAIP2 TRIR

Column: 13402_2025_1157_MOESM4_ESM.xlsx-Table_S3_Gene_Signatures-Unnamed_86
Genes (34): C14orf180 CD3D CLK2 COLEC12 CST6 DSC1 EPHA2 F12 FZD6 GABBR1 GMCL1 GNB5 HAGH HILPDA HPD INHBE KIF4A KLHL42 MAD2L1 MED1 MOSPD3 MRPL42 MTTP NSMAF PCNX1 PFKFB1 POP4 PPP2R5B PTPN2 RNASE4 SLC40A1 TF TNF UBE2B

Column: 13402_2025_1157_MOESM4_ESM.xlsx-Table_S3_Gene_Signatures-Unnamed_87
Genes (34): ACTA1 ARG1 ATP6V1F BMPR1B COMMD2 DSP DUOXA2 ETNPPL F8 FZD10 GAL3ST1 GNAS GNE HAO1 HJURP HSD11B1 ISLR ITIH2 KNTC1 LAMB1 MAD2L2 MED24 MSH6 MSMO1 NAGPA PPIC PPP2R5C PSMA1 RAC2 RAD52 SLC25A47 SLC48A1 WWC1 ZFYVE16

Column: 13402_2025_1157_MOESM4_ESM.xlsx-Table_S3_Gene_Signatures-Unnamed_88
Genes (34): ARL14 BAAT CD27 CP DUOXA1 ETV7 FMO3 FZD9 GALNT11 GJB4 GNMT GPR161 HGD HK2 HSDL2 KCNT2 LDLRAD3 LMNB1 LTBP3 MAGED1 MELK MSRB1 MTHFD2 NARS2 PCED1B PPP2R1A PPP2R5D PRKCH RFC2 RRP7A SLC6A8 SPP2 ZFAND5 ZFYVE9

Column: 13402_2025_1157_MOESM4_ESM.xlsx-Table_S3_Gene_Signatures-Unnamed_89
Genes (31): C16orf54 CNN2 CPEB4 CYBB DUSP14 DVL1 FABP1 FGFR4 FMO4 GCC1 GPD1 GSTM4 HMGA2 HPD HTR2B IQGAP2 ITGB8 KCTD12 LHFPL2 MACROH2A2 MANF MMD MYH2 NBAS NDEL1 OTC PPP2R5E PRMT1 RLF SMAD7 TMC5

Column: 13402_2025_1157_MOESM4_ESM.xlsx-Table_S3_Gene_Signatures-Unnamed_90
Genes (31): APOA1 C6orf132 CPS1 DUSP7 DVL2 EP300 FAP GAMT GCNT4 GPN3 GTF3A HLA-DQA2 HOMER1 HSD17B10 IFT70A KCNJ4 KLRB1 LMNB1 MAP3K4 MAPRE1 MPV17 NALCN NAP1L1 NCOA2 NFKBIA PPP3CA R3HDM4 RPS6KA5 S100A4 SMURF2 SORL1

Column: 13402_2025_1157_MOESM4_ESM.xlsx-Table_S3_Gene_Signatures-Unnamed_91
Genes (31): ALDOB CCN1 CRP DVL3 DYNLL1 FBN1 GCDH GEMIN4 GNAO1 GPR37 H1-10 HSD17B6 IARS1 IL32 INSIG2 KRT16 LGALS3 LGALS3BP LRRC1 MAPK13 MCTS1 MPZL2 NCBP2 NEDD4 NHERF1 PAX9 PHKA2 PPP3CB RAB11FIP1 RRM1 SOX4

Column: 13402_2025_1157_MOESM4_ESM.xlsx-Table_S3_Gene_Signatures-Unnamed_92
Genes (31): ANXA3 ASPDH CSAD EGLN3 EPHA6 FBXW7 GGPS1 GLYAT GPR88 GSK3B H4C3 HYAL1 IFNGR2 IRS1 LGALS4 MAD2L1 MARCHF3 ME2 MRPL42 NDC1 NMT1 NNMT NPC2 NSMCE3 PPP3CC PTGIS RAB3D RPS27 SC5D SOX9 THRAP3

Column: 13402_2025_1157_MOESM4_ESM.xlsx-Table_S3_Gene_Signatures-Unnamed_93
Genes (30): ALB AXIN1 COL6A3 CPS1 CXCL1 EFEMP1 EHBP1L1 FRMD5 GLYATL1 GMNN GRAMD1C HNRNPLL HYDIN IGF2BP2 IRX3 LOXL1 MAPK13 MCM10 MED21 MRTO4 NFE2L3 NUP133 OSGIN1 PPP3R1 PTOV1 PTPRD RAMP1 SCG5 SPATS2L TINAGL1

Column: 13402_2025_1157_MOESM4_ESM.xlsx-Table_S3_Gene_Signatures-Unnamed_94
Genes (31): ATM AXIN2 CACNA1G CYB561A3 CYP11A1 EHD1 FKBP10 GNE GON4L GSTA1 HAAO HNRNPU IGSF3 IL6R ITPR2 LSR MAP1B MARCHF3 MCM6 METTL13 NARS1 NLRP2 OAT PCDH1 PIGC PPP3R2 RPS15A RTL4 SDHC SLA SPPL2A

Column: 13402_2025_1157_MOESM4_ESM.xlsx-Table_S3_Gene_Signatures-Unnamed_95
Genes (31): APC2 AQP9 COL1A1 CYP2A13 EHD2 ETF1 FMO2 GOT1 GPLD1 GRIA3 GSTZ1 HOXC9 ILF2 ILRUN KCNJ8 LUM MARCKS MCM8 MMGT1 NCAPD2 NOP56 OSER1 PCYT2 PRICKLE1 RPUSD2 SELENBP1 SPAM1 SPRR3 SREBF2 TAGLN TMPRSS7

Column: 13402_2025_1157_MOESM4_ESM.xlsx-Table_S3_Gene_Signatures-Unnamed_96
Genes (31): APC ATP6V1B2 CIMIP2C CYP2B6 ELL2 EXOC6 FUT2 GAS1 GBF1 GPATCH2 GPT GYS2 IARS2 INAVA INSIG1 KCNK1 LURAP1L MARCKSL1 MELK MORN2 MTHFD2 NCAPG NPM1 NRG1 PARN PLPP3 PRICKLE2 S100A6 SLC27A5 SLC37A4 SQLE

Column: 13402_2025_1157_MOESM4_ESM.xlsx-Table_S3_Gene_Signatures-Unnamed_97
Genes (31): ACP1 AQP7 CTNNB1 CYP2C19 DCTN2 ELMOD2 FCAMR FUT8 GPR137B GPT2 HAL IFT122 INSR INTS8 LAMA1 LAMC2 LGR5 LXN MCM2 METTL8 MRPL13 NDC1 NSF PARVB PDZRN4 PPFIBP2 PRKACA SAMSN1 SH3BGRL3 SLC4A4 TBC1D1

Column: 13402_2025_1157_MOESM4_ESM.xlsx-Table_S3_Gene_Signatures-Unnamed_98
Genes (31): CHRNA7 CXCR4 CYP2C8 ELOF1 FXYD3 GJB1 GPR75 GRHPR HAMP IMMT ITGA5 ITIH1 LAT MAD1L1 MAP3K8 MCUB METTL9 MRPL39 NDC80 NDNF NTS PBXIP1 PMP22 PRG4 PRKACB SH3GLB1 SNTB1 SNX10 TBCEL TCF3 TRPC5

Column: 13402_2025_1157_MOESM4_ESM.xlsx-Table_S3_Gene_Signatures-Unnamed_99
Genes (31): AVPR1A CYP2C9 EPPK1 ESRRB GAS1 GYS2 H3C6 HAO1 HLA-DMA IPO9 ITGAE ITIH1 ITPR2 LUC7L2 MAL2 MECOM MERTK MEX3C MRPL42 NDRG1 NT5E ODC1 PDHX PI3 PRKACG RAB17 RNF150 SH3PXD2B SREBF2 SRGN TEX10

Column: 13402_2025_1157_MOESM4_ESM.xlsx-Table_S3_Gene_Signatures-Unnamed_100
Genes (31): AR CACNA2D1 CCL26 CYP2D6 ERAP2 FLNA GATA6 HAAO HABP2 HAO2 IGF2R IRF2BP2 IVD JARID2 MAP3K5 MEP1A MKI67 MME MRPL44 NGRN OLIG2 OR3A2 PEX19 PRKCA RAPGEF2 SELENOP SIAE SRSF2 TCF7 TFPI2 TIMP1

Column: 13402_2025_1157_MOESM4_ESM.xlsx-Table_S3_Gene_Signatures-Unnamed_101
Genes (30): APOF ATP10B CYP3A4 EREG FCGBP GEM HADH HEATR1 HMGB3 ISYNA1 JPT1 KHK MCC MKI67 MRE11 MRPS12 MTHFD1 NLE1 OPLAH PFDN6 PLGLB2 PNN POU5F1 PRKCB RASSF5 SLC12A6 SUCLG1 SYT3 TGFBR1 USP37

Column: 13402_2025_1157_MOESM4_ESM.xlsx-Table_S3_Gene_Signatures-Unnamed_102
Genes (30): CYP3A43 ERO1A FCAMR GABRP GHR GNA15 HAGH HELZ HKDC1 HPX KDELR3 KLK3 MCUB MMD MRPS23 MYCBP2 MYRIP NAP1L1 NME1 PBX1 PGC POU5F1B PRKCG RELB SLC44A2 STK32A TAF1C TGIF1 UGT3A1 ZNF232

Column: 13402_2025_1157_MOESM4_ESM.xlsx-Table_S3_Gene_Signatures-Unnamed_103
Genes (31): CCN2 CFHR3 CYP3A5 DIO2 EREG EVI5L FGF2 GPRC5A GSTO1 HAO1 HNF1B HRG JRK KHDRBS1 KNG1 MGLL MMP12 MSH2 NAGS NCAPG NME2 PCLAF PIR PPIC PRKX REX1BD SLITRK6 SUMO1 TDO2 TMSB4X YWHAG

Column: 13402_2025_1157_MOESM4_ESM.xlsx-Table_S3_Gene_Signatures-Unnamed_104
Genes (31): AEBP1 CAPN6 COXFA4 CYP21A2 CYP4F3 FABP5 FGFR1 GPLD1 GRIN2D HIBADH HNRNPU IGF1 KIF11 KLHL12 LDHAL6A MMD MMP9 NCAPH NEK3 NLRC4 NOL11 PCNA PLPP1 PMEPA1 PRDX3 PRELP PSEN1 RHOB SNRPA TIMM8A TMX2

Column: 13402_2025_1157_MOESM4_ESM.xlsx-Table_S3_Gene_Signatures-Unnamed_105
Genes (31): ACSM5 ARSJ C7 DCPS DDI2 FAM114A2 FGFR2 GSTP1 HCLS1 HJV HOOK1 IGF1 IGFALS KIF15 KLK3 LBR LEAP2 MMP12 MMP9 MTMR2 NCOA6 NEU1 NKD1 NPEPPS PDCD5 PLPPR1 RAC1 SNRPA1 SUZ12 TM7SF2 TNFRSF1B

Column: 13402_2025_1157_MOESM4_ESM.xlsx-Table_S3_Gene_Signatures-Unnamed_106
Genes (29): ATM CORO1A CROT CWH43 DDI2 FGFR3 GTF3A HNF4A IARS2 ITIH4 KCND2 KIF20A LGR6 MOXD1 NCEH1 NDC80 NFYC NRAS NUBPL PAM PDLIM7 PMVK RAC2 SAA2-SAA4 SCP2 SLC16A2 SNX19 TMEM97 UAP1L1

Column: 13402_2025_1157_MOESM4_ESM.xlsx-Table_S3_Gene_Signatures-Unnamed_107
Genes (30): ADRA1B ATOX1 CTNNB1 DRD1 ERBB4 FGFR4 H1-3 HPD ICE1 KCNN2 KIF23 LIFR LPIN1 MS4A1 MUC13 NCK2 NDE1 NONO NSF NUDT6 PELI1 PPP1R2 RAC3 S100A10 SACK1A SELENBP1 SLC28A3 SNX24 TRAF6 UBR2

Column: 13402_2025_1157_MOESM4_ESM.xlsx-Table_S3_Gene_Signatures-Unnamed_108
Genes (30): ASS1 CALHM6 DDX10 ENPP1 F13A1 FAT2 GDNF GJC2 HECA HRAS HSD11B1 IL11RA KDM8 KIF2C LIPT1 MAP4K1 MXRA5 NDC80 NEMP1 NTAQ1 NUDT21 PAGE4 PFDN4 PREB RBX1 SCN7A SELENOP SRPX2 TTR UNC5B

Column: 13402_2025_1157_MOESM4_ESM.xlsx-Table_S3_Gene_Signatures-Unnamed_109
Genes (31): C1QB DESI1 DHH FAXDC2 GLS2 GTF2I HK2 HRG HSD17B6 IGFL2 IL17RB KLKB1 KRAS LAMB1 LAPTM5 LMO4 MAP1LC3A MASP2 MYL9 NEK2 NLRP4 NUP107 NUP205 PANX1 PHLDA2 PRKCA RHOA SERINC2 SRSF2 TXN2 VCPIP1

Column: 13402_2025_1157_MOESM4_ESM.xlsx-Table_S3_Gene_Signatures-Unnamed_110
Genes (29): ADH1C BBC3 CUL4A DGKH FBLIM1 FGB GUCY1A1 HOPX IMPACT ITIH1 KMO LAMC1 LPIN1 MYO1E NR6A1 NRAS NT5DC2 NUP155 NUP37 PDK1 PLP2 PRRX2 PTPRG ROCK1 SERPIND1 SLC22A7 SRSF3 USP14 VIM

Column: 13402_2025_1157_MOESM4_ESM.xlsx-Table_S3_Gene_Signatures-Unnamed_111
Genes (29): ABCD3 ALDH4A1 C9 DHTKD1 FBLN2 FBXO8 HPGD IMPG2 KCNJ8 LAPTM4B LCAT LMO4 LRP6 MLXIPL MYOM1 NUAK1 NUF2 NUP37 OSTC PDK4 PNP RAB11FIP2 RAF1 ROCK2 SH3BP2 STX12 TNNT1 VPS41 ZCCHC10

Column: 13402_2025_1157_MOESM4_ESM.xlsx-Table_S3_Gene_Signatures-Unnamed_112
Genes (29): BNIP5 DIS3 F5 FEM1C HSPG2 IGF1 INTS7 KLF9 LBR LGALS4 LRRC14 MOGAT1 NAV2 NR5A2 NUSAP1 OLA1 PAK1IP1 PBK PHLPP1 PRMT1 RAB4A RUVBL1 SLC23A2 SPAST STX3 SVEP1 TAT XPA ZNF648

Column: 13402_2025_1157_MOESM4_ESM.xlsx-Table_S3_Gene_Signatures-Unnamed_113
Genes (29): AGR3 ATP5PB CXorf66 DNAJA1 FHIP1A ICAM2 IGF1R ITIH5 KNG1 LGALS3 LPA LTB MORN1 NCALD NHERF2 OIP5 P3H4 PAPOLA PCNA PHYHIPL PRMT2 RAD50 SENP2 SLC25A13 SPATA31A7 STK38 SYTL2 UGT2B15 ZBTB17

Column: 13402_2025_1157_MOESM4_ESM.xlsx-Table_S3_Gene_Signatures-Unnamed_114
Genes (29): ABCB4 COL18A1 COL6A5 DNAJC22 EFNB1 FKBP14 GNAI1 HESX1 IER5 ITPA LDHD LHFPL2 LRRC20 LUC7L3 MAP1LC3B MPDZ ORC6 PAG1 PCLAF PDCD2 PDIA6 PLAAT2 PLPP4 PTBP3 RB1CC1 SFRP1 SLC25A37 TACSTD2 ZER1

Column: 13402_2025_1157_MOESM4_ESM.xlsx-Table_S3_Gene_Signatures-Unnamed_115
Genes (29): ADRA1A CAPZA1 DMBX1 DSG2 FKBP15 GCN1 HSD17B6 IFI27 KANK1 LECT2 LMNB2 LRRC31 MAN2A2 MRM1 P3H4 PAPLN PCYOX1L PFN2 PGD PLG PLPPR1 PTGR3 RCBTB1 SFRP2 SLC26A1 TEDC2 UIMC1 ZIC3 ZNF185

Column: 13402_2025_1157_MOESM4_ESM.xlsx-Table_S3_Gene_Signatures-Unnamed_116
Genes (26): DAO DSG3 IFNGR1 KCTD3 LEFTY1 LPCAT1 MAN1C1 MAP2K6 MOXD1 MPHOSPH6 MRPL46 PAFAH1B3 PDE4B PDZD8 PELI1 PGD PGK1 PRAG1 PTMA RARRES2 REG3A RFLNA SFRP4 SLC2A8 TFIP11 TLR2

Column: 13402_2025_1157_MOESM4_ESM.xlsx-Table_S3_Gene_Signatures-Unnamed_117
Genes (28): CHRM2 COL22A1 DST FRMD6 HNRNPC IFNGR2 JARID2 KIFAP3 LEFTY2 LONP2 LPIN2 LRRC1 MAP7D2 MASP2 MSRA PAG1 PGK1 PGLYRP2 PHTF2 PIGF PREB RAB32 RHEB SFRP5 SLC35C1 TMPRSS4 UGT2B7 ZNF384

Column: 13402_2025_1157_MOESM4_ESM.xlsx-Table_S3_Gene_Signatures-Unnamed_118
Genes (27): AP1M1 CD74 CYP2C8 DSTYK FST GFRA1 IGF2BP2 KLHL12 LRRC8B MASP2 MAT2A MFAP3L MST1 PAPLN PHB1 PIGA PKDCC POLE2 PRR5L RALA RIDA RIOK2 SACK1E SIAH1 SKIL SNAI1 TOM1

Column: 13402_2025_1157_MOESM4_ESM.xlsx-Table_S3_Gene_Signatures-Unnamed_119
Genes (26): CPS1 ECHDC2 ESR1 FGA GALNT10 IGF2BP3 KLHL20 MACROH2A2 MAT1A MCM3 MLLT11 MTSS1 NBL1 PBK PHLDA2 PLBD1 PLK4 POLE3 PTPRG RAN RNPEP SAA2 SKP1 SMARCAD1 SORBS2 TRAK1

Column: 13402_2025_1157_MOESM4_ESM.xlsx-Table_S3_Gene_Signatures-Unnamed_120
Genes (26): BMP5 CD151 EFNA1 GAS2L1 IL2RG KAT6A KLHL22 MAPK13 MDH1 MLYCD MNS1 MVK PDE9A PF4V1 PIGF PLTP PNMA3 PPIL1 RAB11FIP2 RBM17 RHOB ROCK2 SPPL3 SYT9 TMEM163 TRIP11

Column: 13402_2025_1157_MOESM4_ESM.xlsx-Table_S3_Gene_Signatures-Unnamed_121
Genes (26): CYP8B1 ELL2 GDPD2 INF2 LAMP2 MAPRE1 MDM4 MPDZ MTHFD2 MYRIP NAT2 PELI1 PLEKHF2 PMP22 POGLUT2 PPP2R3C QDPR RBP1 RBX1 RPS6KC1 SETDB1 SMAD2 SPRR1A SULT2A1 TDRD5 VAMP4

Column: 13402_2025_1157_MOESM4_ESM.xlsx-Table_S3_Gene_Signatures-Unnamed_122
Genes (25): ACSM2B COL10A1 EMC10 GCN1 GIPC1 GRN INPP1 JARID2 LANCL1 MARCKS MECOM MTHFD1 MUC6 NDRG2 PDK4 PLOD2 POLA1 POU2AF1 PRDX4 RCC2 REG1A SAMM50 SMAD3 SREBF2 VAT1

Column: 13402_2025_1157_MOESM4_ESM.xlsx-Table_S3_Gene_Signatures-Unnamed_123
Genes (27): EDN2 ENPP1 GJB2 INTS11 LARS1 MARCKSL1 MED12 MTTP NDUFS2 NEFL NR1I2 PKDCC POLD3 POLR2K PRG4 PRKAB1 RANBP3 REG3A REST RGS2 RNASE6 SCD SMAD4 STOM TMBIM6 VLDLR ZG16

Column: 13402_2025_1157_MOESM4_ESM.xlsx-Table_S3_Gene_Signatures-Unnamed_124
Genes (27): ALDH1A1 CCDC160 CNDP1 CRABP2 EPHX2 GJB6 IRAK3 LBR MAT2A MEP1B MEX3A MYO1B NECAB2 NR1I3 PKM PPP1CC PRMT6 PTGDS PTPRA RANBP2 RHBG RIF1 RMI2 SDAD1 SOX17 STX5 YIPF2

Column: 13402_2025_1157_MOESM4_ESM.xlsx-Table_S3_Gene_Signatures-Unnamed_125
Genes (27): ACTBL2 APOA5 CDC25B DCC ERBB3 GLIPR1 IRF2 LCMT2 MCM2 MGAT3 MYRIP NF1 OGDHL PCGF1 PLBD1 PPP2R3C PRPS1 PTTG1 RAB27A RHOBTB1 RND3 SEC14L2 SLC2A2 SPACA7 SULT1E1 TBL1X YPEL5

Column: 13402_2025_1157_MOESM4_ESM.xlsx-Table_S3_Gene_Signatures-Unnamed_126
Genes (27): AHSG CEACAM5 DDR1 ERRFI1 GM2A IL13RA1 ITGB6 LPGAT1 MCM3 MSH6 NAGS NLGN1 OTC PCGF2 PLP2 PRIM1 PSMA2 RAB13 RAB27B RPE RTP3 SLC17A2 SLC22A25 SVIL TBL1XR1 TRIM9 ZNF286A

Column: 13402_2025_1157_MOESM4_ESM.xlsx-Table_S3_Gene_Signatures-Unnamed_127
Genes (25): CST2 DCD GNA15 GRM8 KCNE4 MCM7 MSI2 NAT2 OGDHL PBLD PCGF3 PKN1 PM20D2 PRKAR1A PSMA5 RAB34 RALGAPA2 RPL12 RUNDC3B SLC30A10 TBL1Y TGM1 TOB1 TPPP2 ZNF469

Column: 13402_2025_1157_MOESM4_ESM.xlsx-Table_S3_Gene_Signatures-Unnamed_128
Genes (26): B4GALNT4 CABLES1 CCL16 COMMD3-BMI1 CYP1A2 F12 GNAI1 IFI16 KCNMB4 MAN2A1 ME2 MSL2 NECAB2 OTC PCK1 PIK3R1 PNMA1 PRMT5 PSMC3 RAD54L RASGRP1 RPL17 SALL1 SLC4A4 TCF7 TM7SF2

Column: 13402_2025_1157_MOESM4_ESM.xlsx-Table_S3_Gene_Signatures-Unnamed_129
Genes (26): BMI1 F5 GOLGA5 HP KCNN4 KRT86 MAOA MAOB MEP1A MSX2 MTMR1 NR1I2 PAH PCK2 POU2AF3 PSMC4 PSMD10 RAE1 RCAN2 RPL27 SCAF1 SEC14L2 SLC39A6 SLC7A6 TCF7L1 TMEM127

Column: 13402_2025_1157_MOESM4_ESM.xlsx-Table_S3_Gene_Signatures-Unnamed_130
Genes (26): F7 GOLGA7B ITIH3 KIAA0232 KLF5 MCCC1 MID1IP1 MUTYH NOL4 NR1I3 PARD3B PCGF5 PEMT PKMYT1 PRC1 PSMC6 PSMD8 RBPJ RDH12 RPL31 SEC14L3 SELENBP1 SLCO1B3 TCF7L2 TFAP2C TNK2

Column: 13402_2025_1157_MOESM4_ESM.xlsx-Table_S3_Gene_Signatures-Unnamed_131
Genes (25): CXCL14 DNASE1L3 FAM161A GOLT1B IKBKE IYD LHFPL5 MDM4 MMD MVB12B NUDT6 PC PCGF6 PLG PRKCD PSMD11 PSMG1 RFX3 RGS1 RPL35 SEPTIN4 SMAD3 SORBS3 TP53 TP53INP1

Column: 13402_2025_1157_MOESM4_ESM.xlsx-Table_S3_Gene_Signatures-Unnamed_132
Genes (26): AFM COL6A2 EPCAM F2 FAM20A GPM6B KSR1 MED17 MMP11 MYB NUDT7 PAX6 PCCB PGRMC1 PON1 PRR11 PSMD14 RACK1 RIC8B RPL36A S100P SHLD2 SMYD2 TRIB3 TSLP VANGL1

Column: 13402_2025_1157_MOESM4_ESM.xlsx-Table_S3_Gene_Signatures-Unnamed_133
Genes (26): ANXA8L1 CRABP1 GPR157 GYPC HPR LCK MED20 MEIS1 MMP12 MYCN OASL PCK1 PPP2R1B PSME3 PTP4A3 RAD51AP1 RPL38 RRM1 SDSL SLC13A3 SPCS1 STAC2 TIAM1 TSC22D2 TSLIG3B VANGL2

Column: 13402_2025_1157_MOESM4_ESM.xlsx-Table_S3_Gene_Signatures-Unnamed_134
Genes (26): CCN1 CYP1A1 F7 FAXC GPR68 HORMAD2 HOXA1 KRT16 LIMA1 MED31 MMP9 MYNN OGDHL PCSK6 PRPS1 PTBP2 PTTG1 RAE1 RBP5 RPL9 RRP1B SEL1L3 SLC16A1 SPON2 TSPYL2 WIF1

Column: 13402_2025_1157_MOESM4_ESM.xlsx-Table_S3_Gene_Signatures-Unnamed_135
Genes (25): ADAM9 C6 CEP44 FBXL18 GGT6 GRHL3 HOXB1 LRP1 MAOB MED7 MMS19 NAP1L1 OTC PCYT2 PTGES3 PXMP4 RACGAP1 RAN S100A14 SELENOM SLC16A10 SPOCK3 STAM2 TTC39C WNT1

Column: 13402_2025_1157_MOESM4_ESM.xlsx-Table_S3_Gene_Signatures-Unnamed_136
Genes (26): ASAH1 CCDC74B CFB DDB1 FAM43B FBXO17 GSDMC HOXD1 LRRC32 MEGF8 MTHFD2 NASP PCK1 PHLPP1 PTP4A2 RAD51AP1 RCN2 RDH16 RPS18 SALL4 SEMA6A SLC16A11 STXBP6 UBE2L6 UROC1 WNT10A

Column: 13402_2025_1157_MOESM4_ESM.xlsx-Table_S3_Gene_Signatures-Unnamed_137
Genes (26): CTSL CYP3A7 FBXO21 GSKIP GSTP1 LHFPL3 LHX5 LSP1 METTL18 MTMR2 MUCL3 NCBP2 PDK4 PINK1 PUS7 RFC3 RFC4 RGN RPS3 SANBR SEPTIN6 SLC16A4 SULT2A1 UGT2B10 UPP2 WNT10B

Column: 13402_2025_1157_MOESM4_ESM.xlsx-Table_S3_Gene_Signatures-Unnamed_138
Genes (26): AGL CRIP2 FBXO22 HBEGF LTBP4 MIEF1 MYO6 NCOA5 NPHS1 OTX1 PFKFB1 PIPOX PWP1 PYGO1 RFC4 RIDA RMI2 RPS3A SAA1 SERGEF SERPINB9 SLC17A1 SVEP1 SYF2 UGT2B15 WNT11

Column: 13402_2025_1157_MOESM4_ESM.xlsx-Table_S3_Gene_Signatures-Unnamed_139
Genes (26): APOC1 ATP8A2 BHLHE22 CD302 FBXO31 HERC4 HSD3B2 LY75 MKKS NAP1L1 NCOR1 NEUROG1 PIPOX PKLR RAD21 RFC5 RPF1 RPS5 S100P SERPINE1 SFI1 SLC1A2 SYNGR1 TRA WNT16 ZFP36L2

Column: 13402_2025_1157_MOESM4_ESM.xlsx-Table_S3_Gene_Signatures-Unnamed_140
Genes (26): APOC2 APOC3 COL5A2 FBXO48 HAND1 HES2 LYZ MLH3 NCAPD2 NEMP1 PLG PLPP1 RAD51AP1 RHOA RPS6 SAA4 SACK1B SALL2 SERPINE2 SFMBT1 SLC22A11 TBCE TTR VWDE WNT2 ZSWIM4

Column: 13402_2025_1157_MOESM4_ESM.xlsx-Table_S3_Gene_Signatures-Unnamed_141
Genes (25): APOC2 CKMT1B CRYAA CYP4A11 DLX5 FEM1A HIF1A MALL MORC2 NCAPG NEO1 PIM2 PNPO PRDX6 RBBP4 RNASEH2A RPS7 SALL4 SCGN SGO2 SLC12A2 SLC22A4 SLIT2 TCEAL1 WNT2B

Column: 13402_2025_1157_MOESM4_ESM.xlsx-Table_S3_Gene_Signatures-Unnamed_142
Genes (25): ADH7 CMKLR2 COL11A1 FHL2 HMOX2 IGDCC4 MANSC1 MPC2 MYF5 NUCLEOLIN POR RBM28 RBP5 RMP64 RNF141 RPS9 SASS6 SDS SHB SIPA1L3 SLC15A1 SLC25A30 SLPI TERF2 WNT3

Column: 13402_2025_1157_MOESM4_ESM.xlsx-Table_S3_Gene_Signatures-Unnamed_143
Genes (24): ASGR2 BBOX1 FKBP5 HOMER3 LRRIQ1 MAP3K5 MRM3 NFYA NRCAM ONECUT1 PRAP1 RDH5 RFC3 RPA3 RPSA SEL1L3 SLC10A1 SLC16A14 SLC25A13 SLC2A12 SLC35D3 TGIF1 THBS2 WNT3A

Column: 13402_2025_1157_MOESM4_ESM.xlsx-Table_S3_Gene_Signatures-Unnamed_144
Genes (25): ANXA10 APCDD1L DPYSL2 FMN1 GCKR HPSE IL6 ISL1 MAPK3 MRPL2 NINL NREP RBP5 RETREG3 RIT1 RPL7A RWDD1 SELENOM SLC17A9 SLC1A1 SLC47A1 SOX4 THADA TTPAL WNT4

Column: 13402_2025_1157_MOESM4_ESM.xlsx-Table_S3_Gene_Signatures-Unnamed_145
Genes (24): CHRDL1 FMO3 GSTA2 HRH1 KLK11 MAPRE2 MRPL24 NONO NSMAF PAPPA2 QSOX1 RCL1 RGN RPL8 RYR2 S100A6 SGO2 SLC22A1 SLC22A15 SLC4A4 SOX9 THAP11 WNT5A ZFHX3

Column: 13402_2025_1157_MOESM4_ESM.xlsx-Table_S3_Gene_Signatures-Unnamed_146
Genes (25): CSRP3 DRP2 ESX1 FMO5 HSD17B1 LCAT MARCKSL1 MRPL35 MYLK3 NOP53 NT5DC2 PDZRN3 RDH16 RHBG RPRD1A RPS16 SEPTIN7 SHCBP1 SLC22A7 SLC25A18 SLC5A6 STIL TIMM17A UGT1A4 WNT5B

Column: 13402_2025_1157_MOESM4_ESM.xlsx-Table_S3_Gene_Signatures-Unnamed_147
Genes (23): APOC3 CRB1 FCGR2A FOXO1 GPX3 HTRA1 MFAP2 MRPL46 NPB NUP62 POSTN RGN S100A10 SAP30BP SERPINH1 SKA1 SLC27A5 SLC2A9 SLC6A12 STK4 TLE1 WNK2 WNT6

Column: 13402_2025_1157_MOESM4_ESM.xlsx-Table_S3_Gene_Signatures-Unnamed_148
Genes (23): FOXO3 GNAI2 HYCC1 IGSF23 MGAM2 MRPS14 NR2F1 OLFML3 ORM1 PAK5 PF4V1 RHOB SCAMP3 SEC61G SET SLAMF8 SLC37A4 SLC7A2 SLCO1B1 STMN1 TCEA2 TMCC1 WNT7A

Column: 13402_2025_1157_MOESM4_ESM.xlsx-Table_S3_Gene_Signatures-Unnamed_149
Genes (23): ACADM AKR7A3 FST GASK1A IFFO2 MGAT3 MRPS16 NUCKS1 P2RX4 PLA2G4D PLAG1 RALGDS RORC RUNDC3B SEC11A SFT2D1 SLC16A3 SLC46A3 SLPI SMPX STRBP TMEM230 WNT7B

Column: 13402_2025_1157_MOESM4_ESM.xlsx-Table_S3_Gene_Signatures-Unnamed_150
Genes (24): ACP5 AGXT BLVRB CLSTN2 FTCD IGFBP6 ITGB5 MISP MRPS30 OARD1 PABPC1 PCYT1B RTP3 S100A8 SEC23B SLBP SLC1A5 SLC38A6 SLCO1B1 SNAI2 SOCS3 SUMO2 TNFAIP3 WNT8A

Column: 13402_2025_1157_MOESM4_ESM.xlsx-Table_S3_Gene_Signatures-Unnamed_151
Genes (24): DIRAS3 DUOX2 FYB1 FYB2 IGFL1 MLXIP MRS2 OCA2 OGDHL PAFAH1B3 RUNDC3B SALL1 SEC61A1 SLC34A1 SLC38A1 SLC52A2 SOCS2 SPARCL1 SPHK1 TAC1 TDO2 TTC1 WNT8B ZNF292

Column: 13402_2025_1157_MOESM4_ESM.xlsx-Table_S3_Gene_Signatures-Unnamed_152
Genes (22): AP4E1 IGFL2 MMP14 MMP28 MTERF4 NDUFV2 OGT PDGFRA RWDD3 SAA2 SEC14L2 SELENOT SEMA3C SLC39A10 SLC44A1 SLC7A1 SORL1 SPRYD7 SRPX TAF5 UTP25 WNT9A

Column: 13402_2025_1157_MOESM4_ESM.xlsx-Table_S3_Gene_Signatures-Unnamed_153
Genes (24): CNTN3 CYP3A4 DERL1 GABPB2 IL13RA1 KCNF1 KNG1 LITAF MMP28 MTR OPLAH PELI1 SCP2 SELENBP1 SKIC8 SLC7A7 SMAD2 SMC2 SPP2 SRD5A2 STAT4 TDG WDR12 WNT9B

Column: 13402_2025_1157_MOESM4_ESM.xlsx-Table_S3_Gene_Signatures-Unnamed_154
Genes (23): AGXT2 CLDN18 GADD45G IL1A KCNJ8 LDB3 MOXD1 MZF1 PARP1 PHF21A POLD3 SEC14L2 SEPTIN4 SGCD SLC25A5 SMC1A SMC4 SNRPB2 SRD5A2 SULF1 SULT1B1 TDRD9 YAP1

Column: 13402_2025_1157_MOESM4_ESM.xlsx-Table_S3_Gene_Signatures-Unnamed_155
Genes (22): BBOX1 CA2 GCGR IL20RB MIP MSC NAXE PBX1 PHLDA2 RSU1 SELENBP1 SERPINC1 SLC29A1 SMG8 SNRPG SOX4 TAT TBX15 TENT5C TRPV5 TTN ZBTB18

Column: 13402_2025_1157_MOESM4_ESM.xlsx-Table_S3_Gene_Signatures-Unnamed_156
Genes (22): CYP2C9 GCKR IL36RN MT1G NDUFA10 NFIC NR3C1 NUDT11 PDCD4 PEA15 PKM SELENOO SERPIND1 SLC39A6 SNRPA1 SOX9 SPC25 TBCK TCF7L1 THBS2 THOC1 ZNF189

Column: 13402_2025_1157_MOESM4_ESM.xlsx-Table_S3_Gene_Signatures-Unnamed_157
Genes (23): ADA2 EVPLL FABP6 FHL3 GFOD2 HACL2 LAMA2 MT1X NDUFA2 PHC1 PLBD1 SERPINA10 SERPINF1 SLC44A3 SNRPD2 SPHK1 SUMO2 TBX3 TDO2 TIMP1 TOP2A TTR ZNF200
